Paper: PMC10806268 (part 146 of 167)
Source: Rummagene, which extracts columns of genes from supplementary tables. Genes are given as human symbols even where the study used another organism, and not in the table's order.

Column: mmc5.xlsx-h_all_v2022_1_Hs_symbols-Unnamed_897
Genes (182): ABCB4, ABCC8, ADIPOQ, AGPAT5, AKAP6, ARID5B, ASCC2, ATR, BCL10, BCL11B, BDH1, BMI1, BMP5, BMP7, BMPR1A, BNIP3L, CA9, CALR, CARTPT, CASP9, CAV1, CAV3, CD14, CD40, CDC25C, CDH26, CDK16, CDT1, CLDN12, CREB3L1, CYP2W1, DEFB131A, DEGS1, DEPDC1, EIF2B4, EIF3A, FASTKD5, FBXL13, FZD4, FZD7, G0S2, GDF15, GHRL, GJC2, GPR174, GPRC5C, H4C11, HEATR3, HES4, HTR3B, IFIH1, IFIT2, IFNA1, INHA, KCNAB3, KCNH7, KLHL15, KLHL24, KLRC4, KRTAP19-2, KRTAP4-12, LAP3, LATS1, LCT, LHX3, LHX5, LIN7B, LIN7C, LOX, MAGI2, MAP3K9, MAPK7, MAZ, MDH2, METTL18, MINK1, MITF, MLST8, MMP12, MRPL41, MSRA, MSX2, MX2, MXRA8, NCAPG, NCOA3, NECAB3, NFE2L2, NHEJ1, NIBAN2, NKX3-1, NKX6-1, NME2, NPPC, NR4A2, NUCLEOLIN, OGG1, OPHN1, OR10G6, OR10K2, P2RX6, P2RY2, P2RY6, PARP14, PARVA, PAX2, PDK3, PDPK1, PICALM, PIH1D1, PIK3CG, PIK3R2, PITHD1, PLA2G6, PLCD4, PMAIP1, PRKCD, PRKD1, PRKN, PRNP, PSMB8, PVALB, RAB11B, RAB11FIP3, RAB13, RAB6B, RAB8B, RAD51D, RBX1, RGN, RGS21, RIOK3, RLF, RNF31, RORA, RPL23A, RPS3, SCNN1G, SEMA7A, SEMG1, SERPINB2, SERPINI1, SGCG, SIAH2, SINHCAF, SIRT6, SLC22A14, SLC4A7, SLC6A6, SOHLH2, SOX12, SOX6, SQSTM1, SRD5A2, SRF, SRPRA, SSH2, STBD1, STMN3, STX7, SURF4, SYT17, TGFB3, TP53, TRIM63, TRIM72, TRMT61B, TSC2, TULP3, UBE2E1, UBE3A, UCHL1, USP30, VAMP3, VAMP7, WNK4, WNT1, WNT3A, WWC3, XK, ZFP36L1, ZNF691

Column: mmc5.xlsx-h_all_v2022_1_Hs_symbols-Unnamed_898
Genes (178): ABCG5, ACD, ACER3, ACTA2, ACTL6A, ACVR1, ADTRP, AGBL5, AIFM1, ASCL1, ASGR2, ATM, ATP6V1B1, BAP1, BMP5, BOK, BPNT2, BRCA1, BST2, C12orf43, C6, CA11, CAMK1G, CASP3, CAST, CAT, CD36, CD38, CD47, CDC42, CDH23, CDKL1, CDON, CEND1, CFAP91, CGB7, CLDN10, CLEC6A, DEFB109B, DHX29, EIF2B2, EIF3B, ELAC2, ELL3, FOXH1, FURIN, FZD6, GOLPH3, GRHL3, H4C3, HAUS6, HDGFL3, IFIT1, ING5, INHBA, INPP5K, ITFG2, JHY, KDM2B, KHSRP, KLF4, KLHL22, KMO, KNTC1, KRTAP1-5, KRTAP19-4, LDLR, LGMN, LHX8, LOXL2, LTBP4, LYAR, MAP3K10, MAPK13, MBNL1, ME1, MFHAS1, MICAL1, MLXIPL, MOSPD3, MRPL23, MRPL40, MRPS33, MRRF, MSX1, MVD, MYH1, MYOZ1, NECTIN1, NFIB, NKX6-1, NME2, NME3, NOX4, NPR2, NUP133, OPA1, OPRD1, OR10K1, OR4F5, OSMR, P2RY12, P2RY4, PAK2, PAX5, PDGFB, PDGFRB, PECAM1, PIEZO2, PIK3CA, PKD1, PKD2L1, PLA2G10, PLAA, PLCB2, PLCG2, PLXNA3, PML, POLR1D, PPARG, PPP1CC, PPP2R3C, PRKCE, PRKCQ, PRKCZ, PRKN, PSMC2, PSMD4, RAB29, RAC1, RBMXL1, REC8, RGMA, RND2, RNF4, RORB, RPS27A, RPS27L, RPS3A, SCIN, SCX, SERPINF1, SETMAR, SFRP2, SHCBP1L, SLA2, SLC22A2, SLC33A1, SLC4A8, SLC6A4, SLC6A7, SLPI, SMC1A, SMC3, SP1, SRY, SSR1, STAT1, SYK, TAPBPL, TBC1D25, TET1, TGFBR2, TMEM67, TOMM70, TPI1, TRAF4, TRPV6, TSG101, TTC12, UCHL1, UCN, VPS37C, VSIG10, WNT2, YWHAE, ZCCHC7, ZNF212

Column: mmc5.xlsx-h_all_v2022_1_Hs_symbols-Unnamed_899
Genes (177): ABCG8, ABHD17C, ACVR2A, ADAM17, AGAP9, AGBL4, AIMP1, AKIRIN2, AP3D1, ART4, ASH1L, ATP13A4, ATP2C2, ATP5MC3, ATP6V1E2, ATP6V1H, ATP7A, BANK1, BMP2K, BMP6, BOD1, BPIFB4, BRMS1L, CARD9, CASP1, CAV3, CBR4, CCDC134, CD48, CD80, CDK5RAP2, CEP85, CHCHD2, CLDN8, CNBP, CPEB4, CRACR2A, DDR2, DDRGK1, DDX4, DHH, DYNC2I2, EI24, EIF2B5, EIF3C, EPC1, FBH1, FBXO27, FERMT3, FOXRED1, FZD7, GAL3ST2, GFUS, H3-4, H4C8, HIRA, HTR3B, HTRA1, IFIT3, IFT140, INHBB, ITGB1BP1, KRTAP15-1, KRTAP3-1, LGALS7B, LHCGR, LNX1, LPCAT2, LRP2, MACROH2A1, MAP2K1, MAP3K10, MAP3K11, MBD2, MDH2, MNDA, MPP2, MRPL38, MT3, MYC, MYH2, NAA35, NCR1, NDE1, NDEL1, NDUFA13, NDUFS4, NFIC, NME4, NODAL, NOL6, NOS1, NOX3, NRDE2, NRP1, OPA1, OPRK1, OPRL1, OR2A4, OR6Y1, OSM, OTULIN, P2RY6, PAFAH1B1, PAK3, PAX6, PCDH12, PDE11A, PDGFRA, PENK, PGR, PI4K2A, PIK3R1, PLA2G1B, PLCB3, PLGRKT, PMPCB, PPARA, PPEF2, PPP1R3G, PRKCZ, PRKDC, PRXL2A, PSMB9, PSPH, PTRH2, RAC2, RAN, REXO4, RNF5, RORC, RPL12, RPL26, RPS4X, RUNX2, SELENOF, SF3A2, SFPQ, SHB, SLA2, SLC17A9, SLC25A3, SLC28A3, SLC6A8, SMARCB1, SMC3, SNX6, SORT1, SP3, SPAST, SREBF1, SSR2, STAT1, STAT3, STIL, SYNGR3, SYT17, TCAP, TCL1B, TGFBR3, TTK, UCN, USP47, USP48, UVRAG, VAMP1, VAMP3, WNT5A, XCL2, XPR1, YARS1, ZNF146, ZNF282, ZNF410, ZNF487, ZNF692, ZSCAN2

Column: mmc5.xlsx-h_all_v2022_1_Hs_symbols-Unnamed_900
Genes (178): AIM2, ANO3, APH1B, ARHGEF28, ASB16, ASCL2, ASIC5, ATG16L1, ATP6V1B2, BCAR1, BMP7, CA12, CA2, CACNA2D2, CAPRIN2, CARD11, CAV1, CCM2, CCNB2, CCND3, CD300E, CD4, CD81, CD86, CDK1, CDK5RAP1, CHRNA9, CLDN6, DDX21, DDX28, DDX49, DEPTOR, DET1, DHX35, DNAJC5, EIF2S2, EIF3D, EPPK1, ERGIC3, F11R, FAR1, FGF19, FIS1, FKBP10, FOXL2, G0S2, GDF3, GPHRA, GPR65, GUCA1C, GUF1, GXYLT2, H4C2, H4C9, HCN2, HDAC11, HIF1AN, IFNA1, IFT52, IL23A, INHBC, ISG15, KAT2B, KMT2A, KRTAP13-4, KRTAP3-2, LGALS9C, LIFR, LIMD1, LRP1B, LRP4, LRRC59, MAP2K2, MAPK1, MCU, MDM2, ME2, MED25, MFSD2A, MOG, MRPL36, MYD88, MYH3, MYL7, NEDD9, NFIL3, NKX3-2, NMT1, NOS1, NOS2, NRN1, NUDT1, NUMA1, OPN1MW2, OPRD1, OPRL1, OPRM1, OR11H12, OR4K1, OR6K3, OTUD4, OTX1, P2RY11, PAX9, PBK, PDLIM4, PGLYRP4, PHF2, PIGX, PIWIL1, PKD2, PKN1, PLA2G10, PLCB4, PPM1F, PPP1R15B, PRDX1, PRKN, PRMT6, PSEN1, PSMB10, PYM1, QARS1, RAB17, RAB8B, RALA, RANBP1, REEP6, RNFT2, RPL27, RPS4Y1, S100A6, SEMA5A, SFPQ, SFRP1, SHANK1, SHC1, SIPA1, SIX1, SIX4, SLC25A12, SLC39A8, SLIT2, SMARCD1, SNX14, SOX17, SPSB2, SPTA1, SREBF2, SSR3, STAT2, STIM1, SYNGR2, SYT3, TACR1, TACR2, TENT5A, TESC, TH, TMEM203, TNKS2, TP63, TRIM34, TRPM7, TUBA3C, TWIST1, TXNDC5, UGCG, UPF3B, VAMP2, VEGFA, VPS25, VPS4B, WIPI1, WNT3A, WNT6, ZC4H2, ZNF580

Column: mmc5.xlsx-h_all_v2022_1_Hs_symbols-Unnamed_901
Genes (178): ABCE1, ABHD17B, ACOX2, ADAM17, ADIPOQ, AIDA, AKR1C3, AKT1S1, ALG10, AMIGO1, ARHGAP22, ARHGAP24, ARHGAP9, ASIC2, ATP5F1B, ATP6V0C, ATRX, BCAS3, BMP2, BMP7, BMPR1A, BOLL, C1GALT1C1L, CA7, CAPG, CAV3, CBFA2T3, CCDC40, CCNA1, CCNE1, CCNE2, CD5, CD83, CDK5R1, CDYL, CFP, CLDN2, CSGALNACT2, CYP7B1, DNAJC30, DPH7, DTNBP1, DYRK3, EIF2AK4, EIF3F, EMILIN2, FAM20A, FCAR, FERMT1, FIZ1, FNIP1, FOXO4, FOXP3, FURIN, GOLT1B, GPRASP3, H4C5, HAP1, HDAC7, HMGN3, IFNA2, IKBKE, INHBE, JOSD2, KLF5, KLHL6, KRTAP19-5, KRTAP9-2, LEF1, LRP6, LY86, MAP2K7, MAPK3, MECP2, MMP2, MOV10, MRPL34, MTR, MYH4, MYOD1, NDFIP1, NEK1, NEURL1, NFIX, NGRN, NNMT, NOS3, NOTCH1, NR1H4, NSD1, NSG2, NUDT16L1, NUP54, NUP88, OGT, OPRM1, OR10J4, OR6J1, OTOP2, OTX2, P2RX7, PALS1, PARP9, PAWR, PER1, PF4, PIRT, PKHD1, PKN2, PLA2G3, PLAAT2, PLEK, PNLIP, PPARD, PPP1R3A, PRKACA, PRKCQ, PRKG1, PSG9, PSMC1, PSMD7, PTCH1, PURA, RAD21L1, RANGAP1, RAP1A, RARA, RGN, RIF1, RNF31, ROCK1, RPE65, RPS2, RPS4X, RPS5, SCN3B, SCO1, SEMA7A, SERPINE2, SH2D2A, SHH, SKI, SLC25A12, SLC28A3, SLC6A9, SMARCC1, SOCS5, SOST, SOX13, SPAG6, SPDYE8, SPEF2, SPI1, SPTAN1, SSR4, SST, STAT3, STK3, STYXL1, SYNGR1, THBD, TMEM163, TMEM175, TRAT1, TRIM26, TRIM64B, TXNRD1, UACA, UBB, UGDH, UPF3A, VAMP7, VEGFB, WNT7A, XYLT1, YEATS2, ZFYVE16, ZNRF1

Column: mmc5.xlsx-h_all_v2022_1_Hs_symbols-Unnamed_902
Genes (180): ABCB11, ABHD13, AIM2, AMBRA1, ANKRD27, APH1A, ASGR2, ATG101, ATG13, ATG5, ATP2B4, ATP6V0A4, ATP6V0D1, ATP6V1C1, ATP6V1F, ATP8B1, AXIN1, BCL11A, BCR, BID, BMP2, BMPR2, BTC, CA12, CALCA, CAPN2, CASP2, CASP4, CCDC47, CD5L, CD63, CDC42, CDK11A, CDY2A, CHMP1B, CHMP7, CHRD, CLDN1, CLN6, COQ8B, CTDP1, CTR9, CXCR5, DCP1A, DDRGK1, DDX56, DEFB132, DLGAP3, DTNBP1, DYNC2LI1, EEPD1, EIF2AK2, EIF3G, ELOVL4, EPDR1, FOS, GPR179, H4C13, HERC2, HGS, HHIP, HIF3A, HMGA2, IFNA4, IFT57, INS, INTS3, ISG15, KRTAP23-1, KRTAP9-3, LDB1, LMO3, LRP5, LRRC49, LY86, MAPK6, MARS2, MASTL, MBOAT4, METTL1, MGAT1, MINK1, MMP9, MPO, MRPL32, MSN, MUC1, MYDGF, MYH6, MYOG, NCK2, NCMAP, NEK2, NFKB1, NOS1, NOTCH1, NOTCH3, NPLOC4, NR3C2, OR11L1, OSBP, OXA1L, P2RY1, PAX2, PBRM1, PCDH1, PCSK6, PDK4, PDPR, PEBP1, PFN2, PGAP4, PGF, PIK3CA, PKIA, PLA2G4C, PLN, PMEPA1, PRKD1, PTEN, PURB, RAB9A, RAP1B, RAPGEF2, RAPSN, RARB, RIPK4, RNF112, ROPN1, ROS1, RPEL1, RPL23A, RPS3, SAMD1, SERAC1, SGK1, SHANK1, SHOX2, SKIL, SKP1, SLC11A1, SLC39A8, SLC6A11, SMO, SMPD3, SOCS5, SPIB, SPINK9, SPTB, SRRT, STARD13, STAT4, STK4, STX18, SYVN1, TACR1, TAOK3, TBC1D24, TBX22, TCF3, THBS1, TMEM250, TNFSF18, TRIM49C, TRIM52, TRIP4, TSPAN14, TXNDC12, UBE2B, UGT8, UNC5C, USP30, VEGFC, VPS25, WDR83, WNT7B, XYLT2, ZCWPW1, ZFP36L1, ZNF639

Column: mmc5.xlsx-h_all_v2022_1_Hs_symbols-Unnamed_903
Genes (178): ABCG4, ACSM5, ADIPOQ, AJUBA, ANKRD27, APIP, APPL2, ARHGEF2, ARHGEF7, ATAT1, ATF3, ATF7IP, ATP5ME, ATP6V1E1, AVP, AZI2, BBS10, BCR, BIK, BMP2, BRCA1, BSG, BTBD18, CACNA1C, CBFA2T3, CCDC186, CD19, CD59, CD6, CDH1, CHD7, CHST11, CLDN9, CLRN1, CLRN2, CREB3L1, DAZ4, DEFB105A, DENND4C, DHX34, DRGX, DUSP22, ECRG4, EEFSEC, EFTUD2, EIF3H, FBLIM1, FBXL20, FEZ1, FURIN, FZD1, FZD4, GDPD2, GNPAT, H4C14, HAND2, IFNA5, IL27RA, INO80, INS-IGF2, IRS2, JAM3, KLF13, KLHL22, KRTAP21-1, KRTAP9-8, L3MBTL3, LHX8, LTA4H, LY6G6D, MACIR, MAP2K1, MCU, MESP1, MFAP1, MGST2, MLIP, MNAT1, MPC1, MRC1, MRPL11, MST1R, MTERF3, MUTYH, MYH7, NEK3, NEURL1, NEUROD4, NEUROG3, NFKB2, NOS1AP, NOS2, NOTCH4, NOX4, NPPC, OR2L8, OSM, P2RX3, PAX7, PCDH8, PCGF1, PDF, PDGFC, PHB1, PIGR, PINK1, PKP1, PLD1, PLEK, PNPLA8, POLR3D, PPM1F, PPP1R3C, PRKCQ, PRLH, PSMC2, PTK2, QKI, RAP2B, RARG, RB1, RBM15, RGPD3, RGS18, RGS7BP, RLIM, RPLP0, RPS3A, RPS6, RSPH1, RUBCN, S1PR5, SELENOS, SLC12A2, SLC13A3, SLC39A13, SLC4A10, SLC6A12, SMAD1, SMPD1, SNAI2, SOX7, SPACA1, SPATA6L, SPCS2, SPDYE6, SPSB3, SPTBN1, SSNA1, STAT1, STAT5A, STIM1, STX8, SYN1, TACR3, TCF7, TCL1A, TEX15, TLR9, TMBIM4, TMEM150C, TRIM44, TRIP4, TSPO, TYMS, UGDH, ULK1, UVRAG, VLDLR, VPS25, WNK1, WNT10B, WNT16, YEATS4, ZGPAT, ZNF184, ZNF219, ZNF830

Column: mmc5.xlsx-h_all_v2022_1_Hs_symbols-Unnamed_904
Genes (178): ABCC8, ACTN1, AFAP1L2, AKAP6, AKR1C3, ANTXR1, ARAP3, ARID1B, ATP5IF1, ATP5MC2, ATP5PF, AVP, B4GALT6, BCL2L12, BMP4, BMPR1A, CARD11, CCAR1, CCNF, CD40, CD74, CDK5RAP1, CELF6, CLRN1, CNTLN, CRLF1, CRPPA, CUL4A, DCUN1D1, DEFB103B, DEFB107A, DET1, DIRAS2, EIF3H, EIF3I, EXOSC3, FMNL3, FZD4, FZD9, GAL, GOLGA8N, HAVCR2, HEPH, HMGA2, HYAL3, IFIT1B, IFNA6, IFT20, IL33, INSL3, ITCH, ITSN1, KCNE2, KIF1A, KRTAP17-1, KRTAP21-2, LNPEP, LTBP3, MAGOHB, MAP2K1, MAP2K2, MFN1, MGST3, MKI67, MNDA, MNT, MON1A, MORF4L2, MRPL9, MS4A1, MSX2, MYC, MYH14, MYH8, N4BP1, NAP1L1, NDUFA13, NECAB1, NF1, NIBAN2, NOS3, NPAS2, NPTX1, OR2AK2, OR4F21, OXCT1, OXSM, P2RX6, P2RX7, PAFAH1B1, PAK1, PCDHGC3, PCK2, PHACTR4, PICK1, PIGY, PIK3C2A, PIK3R3, PIM1, PLAG1, PLEK, PLK1, PMCH, PPIA, PPP1R7, PRKCZ, PRKN, PROC, PSMC3, PSMD8, PTGS1, RAB3A, RAPSN, RB1, RBBP6, RGMA, RNFT1, ROCK2, RPL23A, RPN1, RPS3, RPS6KA1, RSAD2, SART1, SDCBP, SERPINB7, SERPINE2, SFTPD, SLC1A1, SLC30A5, SLC6A13, SLC7A5, SLFN11, SLIRP, SLIT2, SMARCA1, SMPD4, SNCA, SNRNP70, SP7, SPHK1, SPTBN2, SREBF1, STAT2, STAT5B, STRA6, STX5, SUDS3, SYN2, SYVN1, TBX5, TFDP3, THRA, TOMM20, TONSL, TRAPPC2L, TRIM51, TRIM62, TRPV2, TXNRD1, UBAP2, UBE2B, UBL7, ULK1, UMODL1, VASP, VGLL4, VTN, WEE2, WLS, WNT11, YEATS2, ZEB1, ZNF185, ZNF236, ZNF439, ZNF71, ZW10

Column: mmc5.xlsx-h_all_v2022_1_Hs_symbols-Unnamed_905
Genes (176): ABCB11, ABCG5, ACD, ACP3, ACSL5, ACTR6, ADIPOR1, AKIRIN2, ALDH6A1, AMDHD2, APOBEC3B, ARID4A, ASAH1, ASB4, ASTN1, ATP2B1, ATP2C2, ATP6AP1, ATP6V1A, B4GALT5, BSG, BTK, CACNG8, CAMK1, CAMP, CASP4, CASP5, CD1A, CD36, CD81, CD8A, CDK2AP1, CEACAM6, CELF5, CFAP69, CFAP91, CHMP7, CNOT2, COPS4, CPAP, CRTAM, CTNNAL1, CTNND1, CUL4B, CYCS, DCHS2, DEFB131A, DNAJA3, DNAJC1, EIF3J, ERBIN, FAM20C, FANCL, FBH1, FIS1, GAL, GRHL2, H2AC13, IFNA7, IL22, INSL5, IRS4, JAGN1, KCNG4, KCNQ4, KLF3, LDB2, LRRC14, LTF, MAP2K2, MNT, MRPL1, MRPL17, MRTFB, MTMR3, MYD88, MYH9, NF2, NFRKB, NPAT, NSUN5, NUP58, OBSCN, ODF2, OR2L3, OR5B3, ORMDL3, OXT, PAK2, PARD3, PARN, PAX2, PCNA, PCYT1B, PDXP, PIGV, PIK3C3, PIK3CG, PIK3R3, PIM1, PINK1, PLA2G3, PLAT, PLEKHJ1, PLP1, PLPP5, PNOC, PRC1, PRKG1, PSMD9, PTGS2, RAB3B, RASL10B, RCOR3, RIMS2, RNF111, RNF31, RNF34, RPLP1, RPN2, RPS6, RRM2B, SCG5, SETDB2, SI, SLC22A6, SLC30A1, SLC4A1, SLC4A4, SLC7A1, SLIT1, SLITRK6, SMARCA2, SMARCB1, SNRNP70, SOCS5, SOD1, SPDL1, SRC, SREBF2, STAT3, STAT6, STIL, STX8, SYCE3, SYK, SYP, TBXA2R, TEAD1, TIMP1, TLCD3B, TMEM41B, TNFSF13, TPGS1, TRAPPC4, TRIM52, TRPM4, TRPV4, TXNDC5, UBE2E2, UGCG, USP45, VAC14, VASP, VCL, VMA22, VPS33A, WARS1, WDR41, WNT2B, WWOX, ZBTB7B, ZNF195, ZNF705A, ZNF77, ZNRF3

Column: mmc5.xlsx-h_all_v2022_1_Hs_symbols-Unnamed_906
Genes (171): ABCB1, ABCG8, ACD, ACSS1, ACTL6B, ADAMTS2, ADGRB1, AIMP1, AJUBA, ALDH4A1, ANGPTL4, ARHGEF3, ASIC3, BMAL1, BMP4, BMPR2, BRCA1, CALM1, CASP5, CASP6, CASP9, CCNI2, CD38, CD47, CDK1, CENPN, CHST11, CLEC7A, CNOT3, CNOT8, CUL4A, CYB5R1, DBX2, DEFB106A, DNAAF5, DOCK7, DOCK8, DPF3, DYNC2I1, EIF4G3, ENC1, ENPP1, EPS8L2, ESAM, GADD45B, GMNN, GPAA1, H2AC15, HGS, HLTF, HPS3, IFNA8, IFT70A, IL33, INSL6, IRAK4, KATNAL1, KDM4A, KDM5A, KL, KLF5, KLHL12, KLHL22, LAMTOR1, LIPF, MAP2K3, MBOAT4, MIF, MIXL1, MOV10, MPO, MYD88, MYH10, NCK1, NDRG2, NECAP2, NEU3, NFX1, NGF, NKX2-4, NPLOC4, NPM1, NT5E, OGT, OR2M2, OR9K2, OVOL2, OXSR1, OXTR, P2RY13, PAK1, PAK2, PAX2, PAX6, PDXP, PDZD7, PIK3CA, PIK3CD, PIK3R1, PIP4K2B, PIWIL2, PLAU, PLS1, PML, PPIA, PPM1D, PPP1R3D, PRKCA, PROS1, PROX1, PSMC4, PSPC1, PUM1, RAB4A, RASSF2, RCC2, RPN2, RPS6KA2, RTN4R, SART1, SCARB1, SDHA, SEMA6D, SERPINA10, SESTD1, SIDT2, SIX1, SLC1A1, SLC30A2, SLC7A2, SLIT1, SMO, SMURF1, SNTA1, SORL1, SRF, STAT4, SULF2, SURF4, SYN3, SYPL1, SYT12, SYT17, SYT3, SYT7, SYTL4, TBXT, TENT4B, TLR2, TNFSF12, TREM2, TRERF1, TRIT1, TRPM7, TRPV4, TXNDC12, UBE2Z, UGDH, ULK2, UVRAG, VEGFA, VWC2L, WASL, WNT1, WNT9A, WRAP73, ZC3H8, ZMYM2, ZNF571, ZNF628, ZW10

Column: mmc5.xlsx-h_all_v2022_1_Hs_symbols-Unnamed_907
Genes (172): ABCB4, ADAMTS1, AKIRIN2, ANAPC1, ATP8A2, AURKB, AVP, BECN1, BUB3, CALHM2, CALY, CAPN1, CD74, CD8B, CDADC1, CDHR2, CDIN1, CDKL2, CHST8, CILP, CNNM2, CNOT4, COPS3, CPLX3, CRIPT, CRNN, CUL3, CYB5R4, CYTL1, DAZAP2, DEFB105B, DGKZ, DNAJA3, DNAJC11, DYNC1LI1, EAPP, EEF1E1, ENKD1, EXOC3L4, F11R, FOXD3, GEMIN4, GPATCH1, GPR84, H2AC16, HSBP1L1, IFIT1B, IFNA10, IGFN1, IKBKG, IRAK4, IRS2, ISM1, ITSN1, KCNB2, KIAA0753, KLF9, KNDC1, KREMEN1, LARP1B, LITAF, LMBR1L, LRSAM1, MAP2K5, MAPK1, MAPK7, METTL3, MME, MPZ, MRPL44, MTDH, MYH11, MYH13, MYH9, MYLK, NDN, NDUFA13, NFYA, NHERF1, NKX3-1, NLGN2, NRF1, NTRK1, NUAK2, OR2T33, OR4A47, OR4Q3, P2RX1, P2RY12, PARP10, PAX3, PBOV1, PGAP1, PHF10, PIK3CB, PIK3CG, PKD1, PLA2G10, PLA2G2F, PLA2G6, PLEKHG5, PLXNA1, PPIB, PPL, PPP2CA, PRKN, PSMC5, PSMD10, RAB11FIP4, RAB4B, RAB5A, RAPGEF2, RBBP4, RCC2, RECK, RNASE13, RNF123, RPL10A, RPL23, RPS3, RPS6KA1, RPS6KB1, SEMA3E, SERPINE1, SERPINF2, SKI, SLC1A2, SLC23A2, SLC30A3, SLC4A2, SLC6A5, SLC71A1, SLC8A2, SMARCA4, SNAI1, SNAI2, SORL1, SOX4, SREBF1, SRY, STAT5A, SUFU, SYT1, SYT3, TBC1D10A, TBX1, TLR3, TNFSF9, TPST2, TRAF4, TRIAP1, TRPM3, TSPY2, TWSG1, TXLNG, UBXN1, UGP2, VAMP7, VEGFC, VIM, VPS28, WEE1, WNK1, WNK4, WNT3A, WNT5A, WNT9B, WWOX, YTHDF2, ZNF205, ZNF250, ZNF771

Column: mmc5.xlsx-h_all_v2022_1_Hs_symbols-Unnamed_908
Genes (175): ACVR1, ADGRV1, ADIPOQ, ANXA8, APIP, ARID4B, ARL6, ATM, ATOH8, ATP6V1B1, AURKB, BAG4, BARX1, BCAS3, BMP2, BMP5, CALM1, CBLB, CCND1, CD247, CD33, CD38, CD74, CD79A, CD8B2, CDCA8, CDT1, CEP350, CHID1, CHMP4C, COX7A2L, CUL2, DCAF1, DGKE, DLG5, DMRT3, DTNBP1, EBF2, EGFL7, EIF2AK4, EIF4ENIF1, EPX, ERCC6L, FBH1, FBXW7, FOXP3, GAL3ST1, GALNT17, GDF5, GINS1, GINS3, GPR87, GPRC5B, H2AC6, HAUS4, IFNA13, ING4, INPP5K, ISG15, ISM2, KIFC2, KLF5, KLK7, KREMEN1, LEF1, LLPH, MAP1LC3A, MAP2K2, MAP2K6, MAPK3, MBD3, MFSD1, MLXIPL, MRE11, MYLK, MYO6, MYOM1, NAV3, NDUFAF2, NFYB, NKD1, NME1, NOL6, NRL, NTRK2, OR2M7, OR4C45, OR4M1, ORAI3, ORC1, P2RX3, PAK3, PALM, PAX5, PCOLCE, PDCL, PDE6C, PELI1, PGAP1, PIK3CD, PIK3R1, PIP5K1A, PKD2, PLXNA2, PNP, PNPT1, PPP1R10, PPP1R7, PPP2CA, PPP2R1A, PPT2, PRDX2, PREX1, PRG2, PRKCB, PSMC6, RAB24, RAB5B, RASAL1, RB1CC1, RBBP7, RELB, RIPK2, RPS6KA2, RPS6KA3, RRAS, RXRA, SANBR, SCARF2, SDHB, SERPINB2, SHC1, SHTN1, SLC13A3, SLC1A3, SLC23A1, SLC30A4, SLC4A4, SLC5A3, SLC8A1, SMARCB1, SOD1, SOX4, SOX9, SPINK8, SREBF2, SS18, STAT5B, STX5, SYT4, TAP1, TBX18, TBX2, TBX20, TENM2, TLR4, TPST1, TRIM41, TRIM5, TSPYL5, UGT8, VLDLR, VPS35, VTN, WBP1L, WDR11, WNT11, WNT4, WNT5A, WT1, WWC3, ZBTB7A, ZNF160, ZNF208, ZNF506

Column: mmc5.xlsx-h_all_v2022_1_Hs_symbols-Unnamed_909
Genes (176): ABITRAM, ACOX1, ACTG1, AGTRAP, ALDH6A1, ANKRD27, AP5M1, ARV1, ASNS, ATP6V0D1, AVPR1A, BICDL1, BMP7, BRAF, BRD9, CALY, CAPN3, CASP8, CBR1, CD1B, CD1D, CD28, CD79B, CD9, CEP290, CEP85, CKLF, CLSTN3, CNOT12, CRBN, CSRNP1, CUL1, DCDC2, DGKD, DHH, DMAC2, DNAJB11, DPF1, DPF2, DSCAML1, DTNBP1, DUSP21, EIF2AK3, EIF2AK4, EMILIN2, EPM2AIP1, FADD, FAM161A, FAM3B, FBXO11, FCHSD1, FOXN1, GPR88, H2AC4, HDAC8, HHAT, HIGD1B, HTRA1, IFNA10, IFNA14, IKBKE, IRAG2, JCAD, KITLG, KLHL25, KRI1, LAX1, LCE4A, LYPD8, MAGI2, MALL, MAP2K3, MAP2K7, MMGT1, MYO1A, MYO1C, MYOD1, NDRG4, NDUFA13, NDUFS4, NFYC, NKD2, NME2, NOG, NOLC1, NPC1, NR1D1, NT5C1A, NTRK3, OR2G6, OVOL1, P2RX4, PABPC4, PALM, PAM, PAX6, PCID2, PCNA, PDGFC, PICALM, PIK3CG, PKM, PLA2G1B, PLCE1, PLXNB1, PML, PNPT1, PPP1R14D, PPP2CA, PPP3CA, PROK1, PSMD1, PSMD11, RAB11A, RAB11B, RAB13, RASAL1, RBBP8, RDX, RECQL5, RELN, RIPOR2, RNASEK, RNF8, RNFT2, RPL39, RPS6KA3, RPS6KB1, RYR2, SERPINE3, SLC12A6, SLC1A4, SLC25A3, SLC30A5, SLC6A9, SLC8A3, SLC9A7, SMDT1, SMO, SORT1, SOS1, SOX10, SPI1, STAT1, STAT6, STK26, SYT5, SYVN1, TAL1, TAP2, TBPL1, TBX5, TEC, TERF2IP, TEX14, TMEM38B, TOMM70, TRPM7, UBASH3B, UCK2, USP2, VPS4B, WEE1, WIZ, WNK4, WNT1, WNT10B, WNT9B, XBP1, YBX1, ZCCHC3, ZDHHC4, ZNF117, ZNF214, ZNF415, ZNF724

Column: mmc5.xlsx-h_all_v2022_1_Hs_symbols-Unnamed_910
Genes (166): ACTN2, AGK, AIMP1, ALKBH1, AMIGO1, ASL, ATF3, ATP6V0B, ATP6V1B2, AXL, BCAR3, BCL2L1, BCOR, BFSP2, BICD1, BRSK1, CACNA2D4, CASP8, CAST, CBS, CCDC87, CD14, CD1C, CD320, CD40, CD58, CD81, CDK12, CEMP1, CEP295, CHMP1A, CKMT1A, CLOCK, CREB3L1, CYP4F2, CYP7B1, DDR2, DEFB106B, DNAJC3, DRC1, ETV3L, F11R, FBXL17, FCGR3A, GAL, GALNT7, GLRX2, GPR173, H2AC17, HNRNPCL2, HTR3B, IFNA16, IFT20, IL20RB, ISLR2, KCNE2, KIRREL3, KLK6, LCE2A, LEFTY1, LRP1, MAGOHB, MAP2K1, MAP2K5, MAP3K7, MESP1, MMP26, MRPS34, MYO1C, MYOC, NCKIPSD, NDRG4, NELL1, NFATC2IP, NHLH1, NLGN3, NME3, NPM1, NR1D1, NUP98, ODAM, OPA3, OR10AC1, ORMDL1, P2RX5, PAFAH1B1, PAX9, PDLIM1, PI4KB, PIAS1, PICK1, PLA2G12B, PLA2G1B, PLXNB3, POM121, PPP1CA, PPP2R1A, PPP3CB, PRKN, PSMD12, PSMD2, PTTG1, RAB27B, RAB7A, RAD23B, RBL1, REG3A, RIF1, RP9, RPS6KB1, RPS6KB2, RYR3, SACK1A, SDAD1, SDHC, SETSIP, SLC12A2, SLC13A3, SLC1A1, SLC1A5, SLC8A1, SLC9A1, SMAP2, SMARCC1, SNX4, SOX11, SOX4, SPG11, SPINK1, SSBP1, STAT2, STC1, TAL2, TAPBP, TBC1D23, TBX6, TDRD1, TELO2, TEX101, TFRC, TIGAR, TLR5, TMEM25, TMEM67, TMEM8B, TNFRSF11A, TNFSF18, TOX, TREM2, TRIM64C, TSPYL5, ULK1, UMPS, USP24, USP38, WNT2, WNT3, XDH, XPC, ZDHHC2, ZDHHC6, ZFAND5, ZNF589, ZNF692, ZNF706, ZNF93

Column: mmc5.xlsx-h_all_v2022_1_Hs_symbols-Unnamed_911
Genes (174): ACTB, ACVR2B, AKAP12, ALG2, APPL2, ASAP1, ATP5MC3, ATP6V0C, ATP8B1, BGLAP, BMP4, BRMS1L, CAV1, CCIN, CD19, CD2, CDA, CDC6, CFAP43, CHAF1B, CHMP4C, CLOCK, CRIPTO, CUL3, CX3CL1, CYSLTR2, DCUN1D2, DGAT2, DIXDC1, DNAH7, DNAJC10, DYNC2I1, ENTPD7, ERMARD, FERMT3, FGF18, FIS1, FOXJ2, FZD1, GDAP1, GPR85, H2AC18, H3C14, HAP1, HAVCR2, HERC5, HNRNPM, HOMER2, IFNA17, ITGB1BP1, JUNB, KLHL21, KRTAP12-1, LANCL2, LEFTY2, LOXL3, LRRN1, LTBP4, LTK, MAP2K2, MASTL, MATR3, MNS1, MPI, MRPS25, MTA1, MYO1D, N4BP1, NARS1, NCAPG2, NCF1, NF1, NHERF1, NHLH2, NLRC5, NME4, NMI, NPPA, NR4A2, NTNG2, NUCKS1, NUDT4B, ODAD1, OR2A25, ORMDL3, P2RX7, PAPPA, PAWR, PBX1, PCSK1, PELO, PER2, PIEZO1, PIK3R3, PIP4K2A, PLAG1, PLCG1, PMP22, PRAMEF11, PRDM12, PRDM2, PRKCA, PRLR, PRNP, PSD, PSMD13, PYGO2, RAB6B, RAC1, RARA, REEP2, RLBP1, RLIM, ROCK2, RPL5, RPS6KB2, RPS7, RRM2B, SDHD, SEC61A2, SERPINF1, SLC24A1, SLC26A6, SLC30A5, SLC34A1, SLC8A3, SLC9A2, SLITRK6, SMARCC2, SMC3, SNRK, SNRNP70, SNX3, SOD1, SOX9, SP1, SPAG6, SPINK2, SPX, SSH3, STAT2, STAT3, STK11, STMP1, SUCNR1, SYDE2, TAP1, TARM1, TBC1D15, TBC1D24, TBX1, TBXA2R, TBXAS1, TESC, TGFB1, TLR5, TMEM176A, TMEM38A, TNF, TRAT1, TSLP, UNG, USP32, UTP11, VRK3, WNK1, WNT3, WNT5A, XPO1, XRCC5, YTHDC2, YY1, ZNF107, ZNF716

Column: mmc5.xlsx-h_all_v2022_1_Hs_symbols-Unnamed_912
Genes (176): ADGRG1, AGPS, AKAP12, ALPL, ASCL5, ATP2B4, ATP6V1A, ATP7A, ATRN, AURKA, AVPR1A, BBS7, BCAM, BCL7C, BDKRB2, BMP5, BMP7, BMPR1A, BOLA1, BPY2, CABP1, CACNA2D3, CAD, CAV3, CBFA2T2, CCNB2, CD1D, CD44, CD74, CD83, CDC123, CDC20, CDK10, CDON, CEACAM6, COL18A1, COQ3, COX5A, CPA4, CRISPLD2, EPS8L2, EXOSC9, FGF17, FIBP, FMN2, FZD9, GNG2, H2AC20, H2BC18, HAUS8, HOMER1, HOOK3, HP1BP3, HYCC1, IER3IP1, IFNA21, INSIG2, IQGAP1, ISG15, ITGA8, KCNAB3, KIF14, LAX1, LCE2C, LEP, LGR4, LHX3, LMBRD1, LMOD3, LNX1, MAML1, MAP2K3, MPO, MRAP, MRPS14, MYO1E, NABP1, NAIP, NCOR2, NF2, NKRF, NKX2-2, NODAL, NPPB, NVL, OGT, OLFM2, OR13G1, OR13J1, P2RY1, PAIP2, PBX2, PHLDB2, PIAS1, PIWIL3, PLA2G5, PLAT, PLCG2, PON1, PPP1CB, PPP1R1B, PRAMEF6, PRDM13, PRKCH, PRKN, PRNP, PRRX2, PSEN1, PSMD3, PSME1, PTN, QKI, RAC3, RARB, RGS12, RPL7, RPS8, SCNN1A, SDCBP, SEMA7A, SERPINE2, SERTAD2, SHISA5, SHMT2, SIX4, SLC12A5, SLC26A6, SLC3A2, SLC8A2, SLC9A3, SLF1, SMARCD1, SMURF1, SNRPA, SORL1, SOX10, SPG21, SPI1, SPINT1, SPPL2A, STAT4, STMN3, STXBP3, SUCLA2, SUPT7L, SYCP3, TAP2, TBP, TBX3, TCHP, TDP2, TEK, TESPA1, TGFBR1, TMBIM6, TNFRSF1A, TNFSF12, TOR4A, TRPM8, TSKS, TTC12, UPP1, USP9X, VPS13D, WDR33, WNT5A, WNT7A, WRAP53, XRCC3, YES1, ZDHHC18, ZFAND6, ZIC1, ZNF439, ZNF727, ZNRF1

Column: mmc5.xlsx-h_all_v2022_1_Hs_symbols-Unnamed_913
Genes (174): ACVR2B, ADAM9, ALG1L2, ANGPT4, ANGPTL4, ANTXR1, APPL2, ASPSCR1, ATF4, ATG12, ATP6V1C1, B2M, BCL2L15, BCL7B, BDNF, BEX4, BMI1, BMPR2, CARD9, CBFA2T3, CD1E, CD36, CD3E, CD47, CDC14B, CDC25B, CDKL5, CDY1, CES2, CFC1B, CITED1, CORO1B, CSGALNACT1, CUZD1, CXCL12, DGKD, DHX37, DMAP1, EIF2AK3, EIF2B4, ETAA1, ETNK2, ETV7, EXOSC10, FANCI, FGF16, FOXB2, FRMD7, FTO, FXYD5, GAB2, GATB, H2BC8, H3C15, HAND2, HDGFL3, HMGN3, HNF1B, HYAL3, IFNAR1, ILRUN, ING4, IST1, KIF14, KIF26B, LCE2D, LDLRAD4, LIF, LRP1B, LY75, MADD, MAP2K5, MCEE, MCUR1, METTL3, MIEF1, MPP1, MS4A1, MYO5A, NBL1, NFATC2, NHERF1, NICN1, NKX3-1, NKX6-2, NOS1, NPPC, NSD3, OSM, P2RY2, PARD3, PARD6B, PAX2, PBX3, PCBP2, PCNP, PCSK1, PDZD11, PF4, PHEX, PLAU, POFUT3, PPP1R10, PRKCI, PROM1, PSMA1, PSME2, PTK2, PXK, RAP1A, RARG, RHO, RNF14, RPL7A, RPS9, RSPO3, SCN3B, SCNN1B, SEC16A, SGIP1, SHANK1, SHOX, SIRPG, SLC11A1, SLC1A1, SLC25A31, SLC33A1, SLC45A3, SLC5A1, SLC9A5, SLN, SMARCD2, SMC1A, SNRPA1, SOX11, SOX9, SPN, SPP2, SPSB2, SRRT, STAT5A, STIL, STK24, STRBP, SULT1A3, TAPBP, TAS1R2, TAS2R5, TBC1D7, TBKBP1, TBX2, TERT, TESMIN, TGFA, TGFBR2, TGIF2, TP53, TPCN1, TRIM72, TRPV4, TTLL10, TTYH2, ULK4, USP45, VCP, WNT6, WNT7B, YY1, ZBTB7B, ZIC3, ZMYM5, ZNF430, ZNF440, ZNRF1

Column: mmc5.xlsx-h_all_v2022_1_Hs_symbols-Unnamed_914
Genes (172): ACP5, AFAP1, AGGF1, AKAP6, ARHGEF11, ARID1A, ASS1, ATP6V1E1, ATP6V1G2, BARHL1, BMPR1A, BSG, CACNA2D2, CASP2, CASP9, CAV1, CD2, CD22, CDC25A, CDH26, CDHR5, CDK5R1, CDK5RAP3, CEMIP, CITED1, COPS7A, CPEB1, CRACR2A, CRIM1, CST7, CUL4A, CUL7, CXXC5, DAXX, DHH, DNAJC27, EIF2B3, EIF3H, EIF4E2, ELP3, ENC1, ERMN, FGF19, FOXL2, GPAM, H2BC13, H4C15, HGS, HIP1R, HOOK3, IFNAR2, IFNK, IL17D, ING4, ISG15, KCNK6, KIF3B, KIRREL3, KLF4, KRT20, KYAT1, LCE3B, LEF1, LGMN, LIN37, LRRFIP1, LTA, LYN, MADD, MAP1S, MAPK12, MARF1, MATR3, MFN2, MFSD2A, MPST, MXRA8, MYO5B, NAT10, NBN, NCK1, NCOR1, NEXN, NFIB, NKX6-1, NPM1, NPR1, NRP2, OGT, OOEP, OR13C2, OR2B3, OTX1, P2RY12, P2RY4, PABPC4, PAX6, PCBD1, PCK1, PCSK5, PDE11A, PFDN2, PIGO, PIGT, PITHD1, PKNOX2, PLCG2, POMC, POR, PPP2R3C, PPP2R5A, PPP3R2, PRKD1, PRKX, PROX1, PRPH, RAPSN, RASIP1, RB1, RNF135, RPL11, RPS10, S100A8, SCNN1D, SEC13, SELENOI, SELENOS, SERPINA1, SERPINE2, SHOX2, SLC11A1, SLC1A1, SLC1A2, SLC25A23, SLC26A6, SLC35H1, SLC5A2, SLC8A1, SLPI, SMARCD3, SNAI2, SNRPB, SOX10, SPOCD1, SPOCK1, SPTBN1, STAT5B, STK24, STX5, STX8, SYT15, TAS1R1, TBX5, TF, THBD, TKT, TP53BP1, TRIL, TRIM48, UBE2R2, VAMP3, VEGFB, VPS11, WNT16, WNT7A, XBP1, YWHAE, YWHAG, ZMIZ1, ZNF22, ZNF350, ZNF562

Column: mmc5.xlsx-h_all_v2022_1_Hs_symbols-Unnamed_915
Genes (175): ABCC1, ABCC8, AKAP5, ANGPTL6, ARHGEF7, ARL8B, ATP6V0C, AURKB, BCL2L12, BMPR1B, BOC, CACNG8, CALM2, CASQ1, CAV1, CAV2, CBL, CCND1, CD163, CDC25B, CDK1, CDK16, CDK5RAP1, CEACAM1, CENPH, CLIC5, COPS3, CREB3L2, DEGS1, DPYSL5, EIF2B2, EIF4ENIF1, EMC3, FA2H, FIS1, FOXP3, GMPS, GOLPH3, GSTO1, H2BC15, HIVEP3, HOPX, HTRA1, IFNB1, IFT20, IKBKE, KMT5C, KRT12, LEF1, LGR4, LIME1, LTB, LYNX1, MAP2K5, MAP3K12, MESP1, MICALL1, MIEN1, MOB1A, MST1R, MSX1, MYO3A, MYO6, MYSM1, NCK1, NCOR2, NDN, NECAB2, NEURL1, NEURL1B, NFKBIA, NONO, NPPA, NPR2, NR2F2, NRP1, NTNG2, NUP153, OGT, OR1L6, OR2J1, OR5AC2, OTOP2, OTX2, P2RY6, PCBP1, PCGF2, PCSK5, PDCL, PDE4D, PFDN4, PHACTR4, PHIP, PIK3CG, PIM1, PJA2, PJVK, PLCG1, PLD1, PLEKHG2, POU4F1, PPFIA2, PPP2CA, PRAMEF7, PRKRA, PRLH, PRR12, PSMB8, PSMD4, PTEN, PUM1, RELN, RGN, RIPK2, RNF185, RNF20, RNF26, RNF4, ROCK2, RPL26, RPS11, S100A9, SARS2, SEC62, SELENON, SELENOS, SH3BGRL, SHTN1, SKP2, SLAMF8, SLC12A1, SLC1A2, SLC1A3, SLC22A14, SLC5A3, SLC5A7, SLC9A1, SLIT2, SMARCE1, SMPD3, SNAP29, SNRPB2, SOST, SOX11, SPINT1, SRC, STAT6, STXBP1, TAS2R13, TBC1D3F, TBX6, TFRC, THBS1, THNSL2, TLR7, TLR9, TM4SF1, TMEM258, TNFSF15, TPR, TRIM14, TRIP13, TRRAP, TUBB4B, USP30, VIPAS39, WNT7B, XK, ZC3H8, ZEB1, ZEB2, ZNF16, ZNF561, ZNF581, ZNF639

Column: mmc5.xlsx-h_all_v2022_1_Hs_symbols-Unnamed_916
Genes (174): ABCG1, ADGRB1, AKAP6, AKNA, ALDH1A2, AP3B1, ASNS, ATAD3B, ATM, ATP4B, ATP5ME, AXIN2, AZU1, BBS7, BEX4, BMF, BMP7, BRCA1, BST1, BTG1, CACNG7, CADPS2, CASP3, CASR, CAV1, CAV2, CAV3, CBLB, CBX4, CCDC40, CCDC81, CD36, CD3D, CDC25C, CDH1, CDK5R1, CDON, CEP57, CFLAR, CHMP1A, CNOT9, CNTN5, CPNE5, CTR9, CYP26B1, DHX58, ECHDC2, EIF2B5, EMC3, FURIN, FXR2, FXYD1, GARNL3, GINS1, GMIP, GOLT1B, GPAT3, H2BC14, HEATR5B, HOPX, HSP90B1, IRGM, KANSL2, KLF13, KLHL22, KRIT1, KRTAP9-8, LHX2, LRP8, LZTS2, M6PR, MAGED1, MAPK12, MDK, MEAF6, MSX2, MUC7, MYADM, MYO7A, NCK2, NELFE, NFKBID, NGF, NPAS1, NPR1, NR1H4, NSMCE3, NTNG1, OR11H1, OR2J3, OR5C1, P2RY1, PARD6A, PCK2, PCSK2, PDGFA, PGLYRP4, PIK3R1, PKD1, PLA2G2A, PLCG2, POLE3, POLR3D, POU4F2, PPARG, PPP2CB, PPP2R1A, PRAMEF25, PRG2, PRKCZ, PSEN1, PSMA6, PTAFR, PTPA, RASAL3, RBBP4, RCN3, RELA, RIPPLY1, RP1L1, RPL27, RPS12, RPS6KA3, SAV1, SCNN1G, SEMA3G, SERPINB9, SHANK3, SIX3, SLA, SLC11A2, SLC12A2, SLC1A3, SLC1A5, SLC22A2, SLC38A5, SLC39A7, SLITRK2, SMARCD3, SMO, SNRPC, SOST, SOX15, SPRR1A, STYXL1, SUPT4H1, TAOK2, TBX15, TESPA1, TGFA, TGFB1, THY1, TLR3, TNFSF11, TNMD, TNN, TOMM70, TPCN1, TRIL, UCKL1, USE1, VAMP2, VAMP3, VILL, WNK4, WNT8A, XDH, YWHAH, ZBTB17, ZBTB7B, ZDHHC3, ZFAND5, ZNF219, ZNF584

Column: mmc5.xlsx-h_all_v2022_1_Hs_symbols-Unnamed_917
Genes (177): ACOXL, ACP3, ACTN3, ADGRB3, AGBL4, AGBL5, ARHGAP17, ATG5, ATP5PF, ATP6V1F, ATXN7, BFAR, BMI1, BMPR2, BRAF, CALB1, CASP10, CAV1, CAV3, CCDC93, CCL2, CCN4, CD38, CD4, CD58, CDC23, CDC42, CDC7, CDK11B, CITED1, CLSPN, CRIPT, CTR9, CUTC, DACT1, DCC, DDR1, DDX60, EIF2S2, ERRFI1, FAM50A, FBN3, FXYD3, FZD5, GAL3ST1, H2BC7, HAVCR2, HRH4, HSPA1A, IFNA2, IFNG, INPP5E, ITCH, ITGBL1, LOXL3, LRSAM1, MAG, MEGF10, MMP28, MOAP1, MOGS, MOSPD1, MSL2, MTDH, MTF1, MTMR3, MVP, MX1, MYO7B, MYOCD, MYOM2, MYPN, NDST4, NEDD4, NGFR, NHERF1, NLGN4X, NLRP3, NOX4, NPAS2, NPR2, OGG1, OR14J1, OR1K1, OR4F17, PAIP2, PAK6, PARP16, PBRM1, PBX1, PBX4, PCBP2, PCK1, PDGFB, PER2, PIK3C2A, PITX3, PJA2, PKD2, PLA2G3, PLCD4, PLD2, PLG, PLIN5, PLPP3, PPP2R5A, PRKDC, PROX1, PRRX1, PSEN1, PSEN2, PSENEN, PSMD7, PTGDR, RAB9A, RBL1, RELB, RERE, RHBDD2, RNF112, RPH3AL, RPL3, RPL35A, RPS13, RPS7, RSAD2, RUNX2, SIPA1, SKP2, SLAMF1, SLC12A2, SLC12A3, SLC15A3, SLC1A6, SLC4A3, SLX4, SMO, SMPD1, SNRNP70, SNRPD1, SP100, SPATA16, SPRR1B, SRP9, STMN3, STRIP1, SUFU, SUPT5H, SURF4, SYK, TBC1D13, TCF21, TCF4, TGFB2, TH, THG1L, TIMP1, TM7SF2, TNFSF11, TRIM36, TRIM5, TRPC3, TTBK1, UBAP1, UBQLN4, UBXN1, USE1, USP15, UTP14C, VPS53, WNK3, WNT8B, YBX1, YWHAZ, ZBTB7B, ZNF274, ZNF44
